Paper: PMC6605752
Gene lists read by software from the paper's tables and supplementary files (Rummagene). Names were converted to human gene symbols, whatever the organism studied; row order is not kept.

Column: JEM_20181726_TableS3.xlsx-Sheet1-Unnamed_2
Caption: Table S3 (Excel file)
Genes (8): DAZAP1 HNRNPH2 LIN28A PABPN1 QKI RBM42 RBM5 SRSF1

Column: JEM_20181726_TableS2.xlsx-Sheet1-Unnamed_4
Caption: Table S2 (Excel file)
Genes (88): ALG3 ANAPC11 ARPC5L ATAD3B ATP5MK ATP5PF BANF1 C4orf36 CALM3 CHCHD2 CNIH4 CSPP1 CTDSP2 CUL4A CYB561A3 CYB5B DAP DCAF16 DYNLT1 EIF2B1 EIF4E EOLA1 ERH GET1 GOLGA7 GSK3B HDAC9 HSBP1 HUS1 IFNGR1 IFT25 JDP2 KIAA1191 LNPEP M6PR MBD2 MPST MRPL40 NAB1 NDUFA1 NDUFB2 NDUFB9 NFATC2IP NR1H2 PCBD1 PCED1A PDZD11 PHF5A PHPT1 PLEKHA2 POLE3 POMP POP7 PTEN RANGRF RHOF RIMKLB RNASEH1 RNF145 RSPRY1 RUFY3 SCD5 SEC14L1 SFXN1 SLC25A39 SLC35A1 SLC35A4 SMS SNRPD2 SPCS3 SSR4 TECR TIMM13 TMED2 TMEM138 TMSB4X TOE1 TOMM5 TRAF4 TRAPPC2L TTC3 TXNDC12 UBE2V2 VHL VIPR1 ZNF134 ZNF232 ZNRD2

Column: JEM_20181726_TableS1.xlsx-MYC_translational_targets-Table_S1_Lists_of_translational_targets_of_MYC_in_MYC_ON_vs_MYC_OFF_P493_cells_and_their_5_UTR_sequences
Caption: Table S1 (Excel file)
Genes (1015): ABCC12 ABCD4 ABCF1 ABCF3 ABHD3 ABI2 ABL2 ABLIM1 ABRACL ACAT2 ACLY ACP1 ACTG2 ACTN4 ADAM9 ADAP2 ADAR ADGRV1 ADH5 ADIPOR1 ADPGK ADSL AFMID AGAP6 AGO1 AGPAT2 AGPAT3 AHRR AK6 AKT1 AKT2 ALAD ALG3 ALG8 AMD1 AMH AMZ2 ANAPC11 ANAPC13 ANAPC16 ANAPC5 ANKHD1-EIF4EBP3 ANKLE2 ANKRD10 ANKRD17 ANKRD55 AP1S1 APH1B ARF6 ARFGEF2 ARHGDIA ARHGDIB ARHGEF2 ARIH1 ARIH2 ARL6IP1 ARL6IP4 ARL8B ARMC1 ARMCX6 ARPC3 ARPC4-TTLL3 ARPC5L ARRB2 ART4 ASCC3 ASNSD1 ATAD3B ATG12 ATG4A ATG4B ATG4D ATOX1 ATP1B3 ATP5F1D ATP5F1E ATP5IF1 ATP5MC1 ATP5MC3 ATP5ME ATP5MF ATP5MG ATP5MJ ATP5MK ATP5PB ATP5PF ATP5PO ATP6V0B ATP6V0E1 ATP6V1G1 ATXN2L AUP1 B2M B3GALNT2 B4GALT5 BAG3 BANF1 BANK1 BAP1 BAX BCL2 BCL2L1 BCL2L2-PABPN1 BCL7B BECN1 BEND4 BFAR BNIP2 BNIP3 BOD1L1 BOLA3 BORCS8 BPNT2 BST2 BTBD1 BTBD2 BTD BTK C11orf58 C19orf53 C1orf122 C1orf54 C4orf36 C6orf62 CACNB1 CACYBP CADM2 CALM1 CALM2 CALM3 CAPZA2 CARM1 CAT CBFB CBL CBY1 CCAR2 CCDC117 CCDC150 CCDC157 CCDC18 CCDC69 CCNB1IP1 CCNI CCNL2 CCSER2 CD22 CD320 CD4 CD47 CD48 CD52 CD63 CDC42SE2 CDIPT CDK12 CDK2AP2 CDT1 CELF1 CENPM CEP63 CERK CERS2 CGRRF1 CHCHD2 CHD8 CHKA CHMP2B CIAO2B CINP CIRBP CISD2 CKLF-CMTM1 CKS2 CLCN3 CLEC2D CLIC4 CLNS1A CLP1 CLPTM1L CMC1 CNDP1 CNGB3 CNIH4 CNN2 CNOT11 CNOT12 CNOT8 CNR1 CNST COA8 COMMD10 COMMD2 COPS7B COPS9 CORO1C CORO7-PAM16 COTL1 COX14 COX5A COX6B1 COX6C COX7A2 COX7A2L COX7B COXFA4 CPNE7 CREBZF CREG1 CRTAP CSNK1A1 CSNK1E CSNK1G2 CSPP1 CSTB CTDP1 CTDSP2 CTNNA1 CTPS1 CTSZ CUL4A CUTA CXXC5 CYB561A3 CYB5B CYBA CYP27B1 CYRIB DAP DAPL1 DAZAP1 DAZAP2 DBI DBN1 DCAF16 DCLK1 DCPS DCTN1 DCTN3 DCTN6 DCTPP1 DDA1 DDRGK1 DDT DDX10 DDX42 DDX46 DDX56 DENND1A DENND6A DENR DERA DGKZ DGUOK DHRS7 DHX16 DHX30 DHX37 DIAPH3 DMAC1 DNAJC19 DNPH1 DOCK10 DPH2 DPM2 DPY30 DTD1 DUS1L DUS4L DVL2 DYNC1H1 DYNLL1 DYNLRB1 DYNLT1 DYSF E2F4 EBPL EEF1E1 EI24 EIF2B1 EIF4E EIF4EBP1 EIF4G1 ELMO1 ELOB ELOF1 ELOVL1 ELP6 EMD ENO3 ENOPH1 ENTR1 ENY2 EOLA1 EPHB4 ERC1 ERGIC1 ERGIC2 ERH EWSR1 EXOC4 EXOC5 EXOSC10 EZH1 FAAP100 FABP5 FADS3 FAM135A FAM149B1 FAM174C FAM220A FAM53B FAT4 FAU FBRSL1 FBXO28 FBXO44 FBXO9 FKBP11 FKBP1A FKBP2 FKBP5 FKTN FLAD1 FLNA FOXJ3 FRS2 FUNDC2 FXR1 FXYD5 GABRA1 GARNL3 GBF1 GBP3 GDE1 GET1 GFER GFUS GGH GLG1 GLRX GLRX2 GMCL1 GMFB GMFG GNG5 GOLGA2 GOLGA7 GPATCH8 GPBP1L1 GPR137 GPRC5A GPX1 GPX4 GRK3 GSAP GSK3B GSS GSTK1 GTF2A2 GTF3A GTF3C1 GTF3C6 GTPBP2 GUF1 GYPC H2AC11 H2BC11 H2BC4 H4C16 H4C3 HACD3 HBP1 HCLS1 HCST HDAC3 HDAC9 HDDC2 HDGFL2 HDLBP HERPUD2 HEXB HIGD1A HINT1 HMG20B HMGN1 HMGN2 HMGN5 HPRT1 HROB HSBP1 HSBP1L1 HSD17B7 HSPE1 HSPE1-MOB4 HUS1 HUWE1 HYOU1 IBTK ICAM3 IDH2 IFI27L2 IFI30 IFITM1 IFITM2 IFNGR1 IFNGR2 IFT25 IFT57 ILF3 INCENP INO80E INTS10 INTS3 IRAG2 IRAK1 IRF4 ISCU ISG15 ISOC1 JCHAIN JDP2 JKAMP JPT1 JTB JUN KANK2 KBTBD6 KCNA1 KDM3B KDM5A KDM5B KGD4 KIAA1191 KIF1C KIF22 KIF4A KLF16 KLHL12 KNOP1 KRAS KRTCAP2 KXD1 L3HYPDH LAMC1 LAMTOR2 LAMTOR4 LAMTOR5 LARP1 LBHD1 LIG1 LMBR1 LNPEP LONP2 LRP8 LRRC51 LRRFIP2 LRRK2 LSM3 LSM4 LSM5 LSM7 LUC7L2 LY75-CD302 LYPLAL1 M6PR MAD2L2 MAGED2 MALT1 MANEAL MANF MAP2K2 MAP2K4 MAP3K7 MAP4K5 MAPK1 MAPK13 MAPK8IP3 MAPKAP1 MAPKAPK5 MARCHF6 MAX MBD2 MCFD2 MCM3AP MCM5 MCRIP2 MEA1 MED11 MED18 MED21 MEOX2 MFNG MIA3 MICOS10 MIEN1 MIIP MIOX MIX23 MLEC MOCS2 MPC1 MPST MPV17 MRPL14 MRPL21 MRPL32 MRPL33 MRPL36 MRPL37 MRPL38 MRPL40 MRPL41 MRPL51 MRPL54 MRPS12 MRPS18C MRPS25 MRPS26 MTX1 MYBL2 MYC MYDGF MYH9 MYL6B MZB1 MZT1 MZT2A N4BP3 NAA30 NAA38 NAA50 NAAA NAB1 NADK NAV1 NCAPD2 NCBP2 NCEH1 NCR3LG1 NDUFA1 NDUFA11 NDUFA13 NDUFA3 NDUFA6 NDUFA8 NDUFA9 NDUFAB1 NDUFAF6 NDUFAF8 NDUFB10 NDUFB11 NDUFB2 NDUFB4 NDUFB5 NDUFB6 NDUFB7 NDUFB9 NDUFC1 NDUFC2 NDUFS5 NDUFS6 NDUFS8 NEDD8 NEK7 NELFCD NENF NFATC2IP NHP2 NIPA2 NIPBL NISCH NKIRAS2 NKX3-1 NME1 NME1-NME2 NME2 NOC2L NOLC1 NOP10 NOP16 NOP2 NPL NPM3 NPRL2 NR1H2 NRAS NREP NT5C3B NUDT3 NUP188 NUP58 NUP98 OAZ1 ODC1 ODR4 OGDH OLIG2 OPTN ORMDL1 ORMDL2 OST4 OTUD7A P4HB PAFAH1B2 PAFAH1B3 PAK1 PAK2 PAM16 PANK3 PARK7 PARP1 PARP3 PARP6 PBX2 PCBD1 PCED1A PCGF3 PCK2 PCLAF PCNP PCNX4 PDCD2 PDCD5 PDE1B PDHX PDZD11 PEDS1 PELI2 PET100 PFDN1 PFDN2 PFDN4 PFDN5 PFKM PFN1 PGAM5 PHB2 PHF5A PHPT1 PHYKPL PIP4P2 PKD2 PLCG1 PLCG2 PLEKHA2 PLEKHJ1 PLP2 PLPBP PLRG1 POFUT4 POLD2 POLE3 POLR1A POLR1D POLR2A POLR2F POLR2I POLR2K POLR2L POLR2M POLR3E POLR3GL POLRMT POMP POP7 POU3F3 PPIA PPM1A PPM1G PPP1R12C PPP2R2D PPP2R5C PPT1 PRDX4 PRELID3B PRPF6 PRPF8 PRR7 PRRC2C PSMA3 PSMA7 PSMD2 PSMD8 PSME3 PSMG3 PTBP3 PTDSS1 PTEN PTGES2 PTP4A2 PTPMT1 PTPN18 PTPRCAP PTTG1IP PWP2 QKI RAB10 RAB3D RAB5A RABEP1 RABEPK RABIF RAD23A RAD52 RALGDS RALGPS2 RANGRF RAPGEF6 RBM14 RBM3 RBMS1 RCE1 RCSD1 REPIN1 RERE RFK RFT1 RFX7 RGP1 RGS19 RHBDD1 RHOF RIC8A RIDA RIMKLB RNASEH1 RNF10 RNF126 RNF13 RNF14 RNF145 RNF149 RNF181 RNF213 RNF34 ROMO1 RPA3 RPL22 RPL30 RPL35 RPL37A RPL4 RPL41 RPRD1A RPRD2 RPS10 RPS12 RPS2 RPS21 RPS27 RPS28 RPS6KB1 RRAGD RRAS2 RRP12 RSPRY1 RSRP1 RTN4 RTRAF RUFY3 RUNDC1 RWDD1 S100A10 S100A11 S100A13 SAP18 SARAF SCAF4 SCD5 SCMH1 SDHA SEC14L1 SEC61B SEC61G SEH1L SELENOF SELENOH SELENOT SELENOW SEM1 SEPTIN11 SEPTIN2 SEPTIN9 SERP1 SETDB1 SF3B5 SFXN1 SFXN4 SGK3 SGTA SH3BGRL3 SH3BP2 SH3GL1 SHISA5 SIDT1 SKP2 SLC11A2 SLC12A9 SLC18B1 SLC22A5 SLC25A19 SLC25A36 SLC25A37 SLC25A39 SLC29A4 SLC2A11 SLC35A1 SLC35A4 SLC35B4 SLC35D4 SLC35F2 SLC35F5 SLC38A10 SLC38A5 SLC39A14 SLC39A9 SLC44A1 SLC66A2 SLC7A1 SLC7A5 SLC7A6 SLIRP SLMAP SMARCA4 SMIM11 SMIM29 SMIM30 SMS SMYD2 SNIP1 SNRPD1 SNRPD2 SNRPF SNU13 SNX13 SNX22 SNX3 SOCS4 SON SPCS1 SPCS3 SPRED1 SPTAN1 SRI SRP14 SRP68 SRRM2 SRRT SRSF2 SSR3 SSR4 STARD9 STK11 STK25 STK4 STT3A SUMF1 SUMO1 SUPT4H1 SUPT5H SURF4 SUSD1 SYNGR3 SYNJ2BP SZRD1 TACC3 TAF2 TASOR TAX1BP3 TBC1D20 TBL1XR1 TCF3 TCL1A TCOF1 TCTN3 TECR TFDP1 TGOLN2 THOC6 THOC7 TIAM2 TICRR TIMM10 TIMM13 TIMM17A TIMM8B TIMM9 TLK2 TLR4 TM7SF3 TM9SF2 TMED2 TMEM126A TMEM138 TMEM160 TMEM165 TMEM167B TMEM222 TMEM258 TMEM50B TMEM59 TMOD3 TMSB10 TMSB4X TMX1 TNIP2 TNRC6B TOE1 TOMM20 TOMM5 TOMM6 TOMM7 TP53BP2 TPCN2 TPM4 TPRKB TPST2 TRAF3 TRAF4 TRAF7 TRAM1 TRANK1 TRAPPC2L TRAPPC9 TRIAP1 TRIM44 TSPAN3 TSPAN4 TSPO TSR2 TST TTC3 TTL TXN TXNDC12 TXNDC17 TXNDC5 TXNL4A TYROBP UBA1 UBE2D3 UBE2G2 UBE2I UBE2J1 UBE2N UBE2O UBE2Q2 UBE2V2 UBL5 UBXN6 UCHL3 UFM1 UMODL1 UNC45A UPF3A UQCC5 UQCR10 UQCR11 UQCRQ URB1 URI1 URM1 USF2 USP14 USP19 USP5 UST VAMP8 VAPA VBP1 VDAC2 VEZT VHL VIPR1 VMA21 VMA22 VPS4A WASHC4 WDFY1 WDR20 WDR3 WDR41 WDR46 WDR83OS WSB1 XAB2 XBP1 XPOT XRCC1 YAE1 YIF1A YWHAE YWHAQ YY1AP1 ZBTB2 ZBTB25 ZC3H4 ZDHHC20 ZDHHC3 ZDHHC5 ZMYND19 ZNF134 ZNF146 ZNF177 ZNF232 ZNF28 ZNF318 ZNF384 ZNF534 ZNF700 ZNF76 ZNHIT1 ZNRD2 ZZZ3

Column: JEM_20181726_TableS1.xlsx-MYC_translational_targets-Unnamed_1
Caption: Table S1 (Excel file)
Genes (1023): ABCC12 ABCD4 ABCF1 ABCF3 ABHD3 ABI2 ABL2 ABLIM1 ABRACL ACAT2 ACLY ACP1 ACTG2 ACTN4 ADAM9 ADAP2 ADAR ADGRV1 ADH5 ADIPOR1 ADPGK ADSL AFMID AGAP6 AGO1 AGPAT2 AGPAT3 AHRR AKT1 AKT2 ALAD ALG3 ALG8 AMD1 AMH AMZ2 ANAPC11 ANAPC13 ANAPC16 ANAPC5 ANKHD1-EIF4EBP3 ANKLE2 ANKRD10 ANKRD17 ANKRD55 AP1S1 APH1B ARF6 ARFGEF2 ARHGDIA ARHGDIB ARHGEF2 ARIH1 ARIH2 ARL6IP1 ARL6IP4 ARL8B ARMC1 ARMCX6 ARPC3 ARPC4-TTLL3 ARPC5L ARRB2 ART4 ASCC3 ASNSD1 ATAD3B ATG12 ATG4A ATG4B ATG4D ATOX1 ATP1B3 ATP5F1D ATP5F1E ATP5IF1 ATP5MC1 ATP5MC3 ATP5ME ATP5MF ATP5MG ATP5MJ ATP5MK ATP5PB ATP5PF ATP5PO ATP6V0B ATP6V0E1 ATP6V1G1 ATXN2L AUP1 B2M B3GALNT2 B4GALT5 BAG3 BANF1 BANK1 BAP1 BAX BCL2 BCL2L1 BCL2L2-PABPN1 BCL7B BECN1 BEND4 BFAR BNIP2 BNIP3 BOD1L1 BOLA3 BORCS8 BPNT2 BST2 BTBD1 BTBD2 BTD BTK C11orf58 C19orf53 C1orf122 C1orf54 C4orf36 C6orf62 CACNB1 CACYBP CADM2 CALM1 CALM2 CALM3 CAPZA2 CARM1 CAT CBFB CBL CBY1 CCAR2 CCDC117 CCDC150 CCDC157 CCDC18 CCDC69 CCNB1IP1 CCNI CCNL2 CCSER2 CD22 CD320 CD4 CD47 CD48 CD52 CD63 CDC42SE2 CDIPT CDK12 CDK2AP2 CDT1 CELF1 CENPM CEP63 CERK CERS2 CGRRF1 CHCHD2 CHD8 CHKA CHMP2B CIAO2B CINP CIRBP CISD2 CKLF-CMTM1 CKS2 CLCN3 CLEC2D CLIC4 CLNS1A CLP1 CLPTM1L CMC1 CNDP1 CNGB3 CNIH4 CNN2 CNOT11 CNOT12 CNOT8 CNR1 CNST COA8 COMMD10 COMMD2 COPS7B COPS9 CORO1C CORO7-PAM16 COTL1 COX14 COX5A COX6B1 COX6C COX7A2 COX7A2L COX7B COXFA4 CPNE7 CREBZF CREG1 CRTAP CSNK1A1 CSNK1E CSNK1G2 CSPP1 CSTB CTDP1 CTDSP2 CTNNA1 CTPS1 CTSZ CUL4A CUTA CXXC5 CYB561A3 CYB5B CYBA CYP27B1 CYRIB DAP DAPL1 DAZAP1 DAZAP2 DBI DBN1 DCAF16 DCLK1 DCPS DCTN1 DCTN3 DCTN6 DCTPP1 DDA1 DDRGK1 DDT DDX10 DDX42 DDX46 DDX56 DENND1A DENND6A DENR DERA DGKZ DGUOK DHRS7 DHX16 DHX30 DHX37 DIAPH3 DMAC1 DNAJC19 DNPH1 DOCK10 DPH2 DPM2 DPY30 DTD1 DUS1L DUS4L DVL2 DYNC1H1 DYNLL1 DYNLRB1 DYNLT1 DYSF E2F4 EBPL EEF1E1 EI24 EIF2B1 EIF4E EIF4EBP1 EIF4G1 ELMO1 ELOB ELOF1 ELOVL1 ELP6 EMD ENO3 ENOPH1 ENTR1 ENY2 EOLA1 EPHB4 ERC1 ERGIC1 ERGIC2 ERH EWSR1 EXOC4 EXOC5 EXOSC10 EZH1 FAAP100 FABP5 FADS3 FAM135A FAM149B1 FAM174C FAM220A FAM234A FAM53B FAT4 FAU FBRSL1 FBXO28 FBXO44 FBXO9 FKBP11 FKBP1A FKBP2 FKBP5 FKTN FLAD1 FLNA FMC1-LUC7L2 FOXJ3 FRS2 FUNDC2 FXR1 FXYD5 GABRA1 GARNL3 GBF1 GBP3 GDE1 GET1 GFER GFUS GGH GLG1 GLRX GLRX2 GMCL1 GMFB GMFG GNG5 GOLGA2 GOLGA7 GPATCH8 GPBP1L1 GPR137 GPRC5A GPX1 GPX4 GRK3 GSAP GSK3B GSS GSTK1 GTF2A2 GTF3A GTF3C1 GTF3C6 GTPBP2 GUF1 GYPC H2AC11 H2AC12 H2AC16 H2AC8 H2BC11 H3C1 H3C11 H4C16 H4C2 H4C3 H4C4 H4C9 HACD3 HBP1 HCLS1 HCST HDAC3 HDAC9 HDDC2 HDGFL2 HDLBP HERPUD2 HEXB HIGD1A HINT1 HMG20B HMGN1 HMGN2 HMGN5 HPRT1 HROB HSBP1 HSBP1L1 HSD17B7 HSPE1 HSPE1-MOB4 HUS1 HUWE1 HYOU1 IBTK ICAM3 IDH2 IFI27L2 IFI30 IFITM1 IFITM2 IFNGR1 IFNGR2 IFT25 IFT57 ILF3 INCENP INO80E INTS10 INTS3 IRAG2 IRAK1 IRF4 ISCU ISG15 ISOC1 JCHAIN JDP2 JKAMP JPT1 JTB JUN KANK2 KBTBD6 KCNA1 KDM3B KDM5A KDM5B KGD4 KIAA1191 KIF1C KIF22 KIF4A KLF16 KLHL12 KNOP1 KRAS KRTCAP2 KXD1 L3HYPDH LAMC1 LAMTOR2 LAMTOR4 LAMTOR5 LARP1 LIG1 LMBR1 LNPEP LONP2 LRP8 LRRFIP2 LRRK2 LRTOMT LSM3 LSM4 LSM5 LSM7 LY75-CD302 LYPLAL1 M6PR MAD2L2 MAGED2 MALT1 MANEAL MANF MAP2K2 MAP2K4 MAP3K7 MAP4K5 MAPK1 MAPK13 MAPK8IP3 MAPKAP1 MAPKAPK5 MAX MBD2 MCFD2 MCM3AP MCM5 MCRIP2 MEA1 MED11 MED18 MED21 MEOX2 MFNG MIA3 MICOS10 MIEN1 MIIP MIOX MIX23 MLEC MOCS2 MPC1 MPST MPV17 MRPL14 MRPL21 MRPL32 MRPL33 MRPL36 MRPL37 MRPL38 MRPL40 MRPL41 MRPL51 MRPL54 MRPS12 MRPS18C MRPS21 MRPS25 MRPS26 MT-ATP8 MT-ND3 MT-ND6 MTX1 MYBL2 MYC MYDGF MYH9 MYL6B MZB1 MZT1 MZT2A N4BP3 NAA30 NAA38 NAA50 NAAA NAB1 NADK NAV1 NCAPD2 NCBP2 NCEH1 NCR3LG1 NDUFA1 NDUFA11 NDUFA13 NDUFA3 NDUFA6 NDUFA8 NDUFA9 NDUFAB1 NDUFAF6 NDUFAF8 NDUFB10 NDUFB11 NDUFB2 NDUFB4 NDUFB5 NDUFB6 NDUFB7 NDUFB9 NDUFC1 NDUFC2 NDUFS5 NDUFS6 NDUFS8 NEDD8 NEK7 NELFCD NENF NFATC2IP NHP2 NIPA2 NIPBL NISCH NKIRAS2 NKX3-1 NME1 NME1-NME2 NME2 NOC2L NOLC1 NOP10 NOP16 NOP2 NPL NPM3 NPRL2 NR1H2 NRAS NREP NT5C3B NUDT3 NUP188 NUP58 NUP98 OAZ1 ODC1 ODR4 OGDH OLIG2 OPTN ORMDL1 ORMDL2 OST4 OTUD7A P4HB PAFAH1B2 PAFAH1B3 PAK1 PAK2 PAM16 PANK3 PARK7 PARP1 PARP3 PARP6 PBX2 PCBD1 PCED1A PCGF3 PCK2 PCLAF PCNP PCNX4 PDCD2 PDCD5 PDE1B PDHX PDZD11 PEDS1 PELI2 PET100 PFDN1 PFDN2 PFDN4 PFDN5 PFKM PFN1 PGAM5 PHB2 PHF5A PHPT1 PHYKPL PIP4P2 PKD2 PLCG1 PLCG2 PLEKHA2 PLEKHJ1 PLP2 PLPBP PLRG1 POFUT4 POLD2 POLE3 POLR1A POLR1D POLR2A POLR2F POLR2I POLR2K POLR2L POLR2M POLR3E POLR3GL POLRMT POMP POP7 POU3F3 PPIA PPM1A PPM1G PPP1R12C PPP2R2D PPP2R5C PPT1 PRDX4 PRELID3B PRPF6 PRPF8 PRR7 PRRC2C PSMA3 PSMA7 PSMD2 PSMD8 PSME3 PSMG3 PTBP3 PTDSS1 PTEN PTGES2 PTP4A2 PTPMT1 PTPN18 PTPRCAP PTTG1IP PWP2 QKI RAB10 RAB3D RAB5A RABEP1 RABEPK RABIF RAD23A RAD52 RALGDS RALGPS2 RANGRF RAPGEF6 RBM14 RBM3 RBMS1 RCE1 RCSD1 REPIN1 RERE RFK RFT1 RFX7 RGP1 RGS19 RHBDD1 RHOF RIC8A RIDA RIMKLB RNASEH1 RNF10 RNF126 RNF13 RNF14 RNF145 RNF149 RNF181 RNF213 RNF34 ROMO1 RPA3 RPL22 RPL30 RPL35 RPL37A RPL4 RPL41 RPRD1A RPRD2 RPS10 RPS12 RPS2 RPS21 RPS27 RPS28 RPS6KB1 RRAGD RRAS2 RRP12 RSPRY1 RSRP1 RTN4 RTRAF RUFY3 RUNDC1 RWDD1 S100A10 S100A11 S100A13 SAP18 SARAF SCAF4 SCD5 SCMH1 SDHA SEC14L1 SEC61B SEC61G SEH1L SELENOH SELENOT SELENOW SERP1 SETDB1 SF3B5 SFXN1 SFXN4 SGK3 SGTA SH3BGRL3 SH3BP2 SH3GL1 SHISA5 SIDT1 SKP2 SLC11A2 SLC12A9 SLC18B1 SLC22A5 SLC25A19 SLC25A36 SLC25A37 SLC25A39 SLC29A4 SLC2A11 SLC35A1 SLC35A4 SLC35B4 SLC35D4 SLC35F2 SLC35F5 SLC38A10 SLC38A5 SLC39A14 SLC39A9 SLC44A1 SLC66A2 SLC7A1 SLC7A5 SLC7A6 SLIRP SLMAP SMARCA4 SMIM11 SMIM29 SMIM30 SMS SMYD2 SNIP1 SNRPD1 SNRPD2 SNRPF SNU13 SNX13 SNX22 SNX3 SOCS4 SON SPCS1 SPCS3 SPRED1 SPTAN1 SRI SRP14 SRP68 SRRM2 SRRT SRSF2 SSR3 SSR4 STARD9 STK11 STK25 STK4 STT3A SUMF1 SUMO1 SUPT4H1 SUPT5H SURF4 SUSD1 SYNGR3 SYNJ2BP SZRD1 TACC3 TAF15 TAF2 TAF9 TASOR TAX1BP3 TBC1D20 TBL1XR1 TCF3 TCL1A TCOF1 TCTN3 TECR TFDP1 TGOLN2 THOC6 THOC7 TIAM2 TICRR TIMM10 TIMM10B TIMM13 TIMM17A TIMM8B TIMM9 TLK2 TLR4 TM7SF3 TM9SF2 TMED2 TMEM126A TMEM138 TMEM160 TMEM165 TMEM167B TMEM222 TMEM258 TMEM50B TMEM59 TMOD3 TMSB10 TMSB4X TMX1 TNIP2 TNRC6B TOE1 TOMM20 TOMM5 TOMM6 TOMM7 TP53BP2 TPCN2 TPM4 TPRKB TPST2 TRAF3 TRAF4 TRAF7 TRAM1 TRANK1 TRAPPC2L TRAPPC9 TRIAP1 TRIM44 TSPAN3 TSPAN4 TSPO TSR2 TST TTC3 TTL TXN TXNDC12 TXNDC17 TXNDC5 TXNL4A TYROBP UBA1 UBE2D3 UBE2G2 UBE2I UBE2J1 UBE2N UBE2O UBE2Q2 UBE2V2 UBL5 UBXN6 UCHL3 UFM1 UMODL1 UNC45A UPF3A UQCC5 UQCR10 UQCR11 UQCRQ URB1 URI1 URM1 USF2 USP14 USP19 USP5 UST VAMP8 VAPA VBP1 VDAC2 VEZT VHL VIPR1 VMA21 VMA22 VPS4A WASHC4 WDFY1 WDR20 WDR3 WDR41 WDR46 WDR83OS WSB1 XAB2 XBP1 XPOT XRCC1 YAE1 YIF1A YWHAE YWHAQ YY1AP1 ZBTB2 ZBTB25 ZC3H4 ZDHHC20 ZDHHC3 ZDHHC5 ZMYND19 ZNF134 ZNF146 ZNF177 ZNF232 ZNF28 ZNF318 ZNF384 ZNF534 ZNF700 ZNF76 ZNHIT1 ZNHIT3 ZNRD2 ZZZ3
